Paper: PMC11100840
Source: Rummagene, which extracts columns of genes from supplementary tables. Genes are given as human symbols even where the study used another organism, and not in the table's order.

Column: nihpp-2024.05.06.24306905v1.nxml-Table_4-Gene
Genes (7): DDRGK1, XKR6, PLEKHG2, MESP2, KCNQ3, EBF1, NAV2
